Source: Rummagene, which extracts columns of genes from supplementary tables. Genes are given as human symbols even where the study used another organism, and not in the table's order.

Genes (9): CDK2AP1 COX19 DCAF10 HDAC9 LONP2 TATDN2 TYMS VEGFB ZNF148
Column: media-6.csv--Unnamed_1132

Genes (9): ACTN4 CA12 EZR MORN2 MRPL19 NELFE RBP5 USP34 ZNF486
Column: media-6.csv--Unnamed_1133

Genes (9): CCP110 DAZAP2 MOSMO PPP1R3E RBM4B TUBB1 VIPR2 ZNF154 ZXDC
Column: media-6.csv--Unnamed_1134

Genes (9): FCRL2 FRMD8 LRSAM1 SCRN1 SETD1A TYRP1 VEZF1 VRK1 WNT5B
Column: media-6.csv--Unnamed_1135

Genes (9): ASH2L BCL2L14 C8A IP6K1 LAPTM4A MAD1L1 TRIM26 VTN ZBP1
Column: media-6.csv--Unnamed_1136

Genes (9): CLDN10 COLEC12 ESYT3 IFT140 MYRF NOX5 RFX8 RNF112 RNF40
Column: media-6.csv--Unnamed_1137

Genes (9): CLDN8 CLPTM1L CLSTN3 DELE1 LRFN3 TAF3 UBA7 VWF ZNF185
Column: media-6.csv--Unnamed_1138

Genes (9): CACNA1C CALR CYBC1 PYGO2 SFI1 SLK TMEM120A UBE2D2 WAS
Column: media-6.csv--Unnamed_1139

Genes (9): DPF3 GIT2 LDB2 LRRC2 PHACTR2 RAB34 UBE2E1 ZAN ZMYM2
Column: media-6.csv--Unnamed_1140

Genes (9): ANP32A CD81 CLDN9 EIF4H FYCO1 GPR61 KEAP1 UBE2E2 ZNF205
Column: media-6.csv--Unnamed_1141

Genes (9): CACNA1D CLIP2 CUL7 NPRL3 PAGR1 RIPOR2 SPOCD1 TBC1D10A UBE2G1
Column: media-6.csv--Unnamed_1142

Genes (9): BCO2 DNAJC6 GAN RIPOR1 SPSB3 TBKBP1 UBE2G2 WFS1 ZNF215
Column: media-6.csv--Unnamed_1143

Genes (9): CAMK4 HDAC4 IL33 NKAIN1 NSD2 TRIM14 UBE2H USHBP1 ZNF236
Column: media-6.csv--Unnamed_1144

Genes (9): ATP13A3 DAGLA JAKMIP2 SLC25A2 SLC30A1 SLC7A5 TOX UBE2I ZNF697
Column: media-6.csv--Unnamed_1145

Genes (9): ABHD8 FGFBP2 MELK PKMYT1 PTDSS2 SUSD6 UBE2L3 WNT2 ZP3
Column: media-6.csv--Unnamed_1146

Genes (9): CAMK2A CDC73 JADE3 MAP3K12 PIGQ SNX25 UBE2V1 WNT3 ZEB2
Column: media-6.csv--Unnamed_1147

Genes (9): CD151 CORO7 DHX57 HM13 KCTD10 PRDM2 TESPA1 UBE2V2 WNT5A
Column: media-6.csv--Unnamed_1148

Genes (9): CARS2 DDR1 KRTAP3-1 RASSF2 SLC38A1 UBE3A USP14 WNT7A ZBTB24
Column: media-6.csv--Unnamed_1149

Genes (9): FBXO38 PLEKHM1 PTP4A1 RAPGEF5 RNF128 STARD3NL SUMO1 WNT10B ZNF251
Column: media-6.csv--Unnamed_1150

Genes (9): BCLAF1 C2CD5 LRP8 MRPL24 STK40 TDRD3 UBP1 USP2 WNT11
Column: media-6.csv--Unnamed_1151

Genes (9): ARMH3 CYRIA EIF4A3 KIFC2 RUSC2 SPRTN TVP23A UCHL3 WNT2B
Column: media-6.csv--Unnamed_1152

Genes (9): ATG13 BSND CALCA CREB3L1 FARP2 HDAC10 INTS14 UCN WNT9A
Column: media-6.csv--Unnamed_1153

Genes (9): ACVR1B CACNA2D1 GET1 KIAA0319 RASSF4 TCTN1 TM9SF4 TRIM11 UGCG
Column: media-6.csv--Unnamed_1154

Genes (9): ADIPOR2 CSDE1 CSRNP2 PPP1R26 TBC1D5 TM2D1 UGP2 USP10 WRN
Column: media-6.csv--Unnamed_1155

Genes (9): CACNB1 CDA CERS4 FMNL3 LRIG2 PIP5K1B TXNDC5 UGT8 WT1
Column: media-6.csv--Unnamed_1156

Genes (9): CACNB2 CERS5 CLPB MED24 PGBD5 PIEZO1 SLC4A11 UMOD XBP1
Column: media-6.csv--Unnamed_1157

Genes (8): DPP9 MAGI2 PIP4K2B PXDN RNF144A SIRAL1 UCK2 XPNPEP1
Column: media-6.csv--Unnamed_1158

Genes (9): CACNB3 MATR3 PDRG1 PLA2G6 RGN RIC3 TRIM66 VPS51 XPNPEP2
Column: media-6.csv--Unnamed_1159

Genes (9): ALMS1 APOLD1 MTMR7 SNX17 SPNS1 TOMM70 UQCRB VCPKMT XPO1
Column: media-6.csv--Unnamed_1160

Genes (9): CAMK2B CCDC8 MOGS MTA1 MTSS1 NAA16 SETDB1 UQCRFS1 XRCC2
Column: media-6.csv--Unnamed_1161

Genes (9): CDADC1 L3MBTL4 LRBA NCALD RNF103 SERTAD2 TANGO6 UROD XRCC3
Column: media-6.csv--Unnamed_1162

Genes (9): ARB2A ATP6V0D1 CACNB4 CCNJL CKAP5 FMNL1 SEC24D TRIM8 UROS
Column: media-6.csv--Unnamed_1163

Genes (9): FCHSD2 HMBOX1 MALL MAML1 PLA2G10 SEC22C URM1 USF2 XRCC5
Column: media-6.csv--Unnamed_1164

Genes (9): BRIP1 CLRN1 IFRD2 NECTIN4 NUP210L PHYHIP RNASEH2B TLK1 YY1
Column: media-6.csv--Unnamed_1165

Genes (9): ACYP2 LDLRAD4 MAPKAPK3 OBSCN SLC16A3 SNRNP25 SNX27 URB1 UTRN
Column: media-6.csv--Unnamed_1166

Genes (9): EMILIN2 GALNT14 KDM6A MRPL19 PDLIM1 SACK1D SEMA3B YWHAE ZC3H11A
Column: media-6.csv--Unnamed_1167

Genes (9): CNOT9 DAZAP2 NDNF SLMAP SPARCL1 TMEM163 TOX4 UVRAG YWHAG
Column: media-6.csv--Unnamed_1168

Genes (9): CAB39L CDC5L MANF SCRN1 SH3TC2 SLC39A13 SPOP VAV1 YWHAZ
Column: media-6.csv--Unnamed_1169

Genes (9): FAM184A ITM2C KATNAL1 P2RX6 SPOCK2 USP7 VAV2 ZAP70 ZBTB39
Column: media-6.csv--Unnamed_1170

Genes (9): ADGRV1 IP6K1 R3HDM4 RAB7A SF1 SRD5A3 TBC1D4 TSPAN14 VBP1
Column: media-6.csv--Unnamed_1171

Genes (9): CDT1 DTNBP1 KCNAB1 MCPH1 OSBPL2 RNF40 TMEM259 VCL ZFP36
Column: media-6.csv--Unnamed_1172

Genes (9): AIFM1 CTIF DUSP26 FHIP1B KAZALD1 PTTG1IP RHOBTB1 USB1 VDAC1
Column: media-6.csv--Unnamed_1173

Genes (9): ARMC2 CFAP410 CRELD1 DELE1 DERL3 DIAPH3 RHBDF2 VDAC2 ZBED4
Column: media-6.csv--Unnamed_1174

Genes (9): ARHGAP10 MYCBPAP OTUB2 RRP9 SFI1 TELO2 TSC22D4 VDR ZNF3
Column: media-6.csv--Unnamed_1175

Genes (9): ANKRD27 ARHGEF1 GIT2 HROB NEIL1 SV2B TSSK3 VEGFA ZNF182
Column: media-6.csv--Unnamed_1176

Genes (9): AKAP1 CBFA2T2 CDC6 CYREN ICE2 KEAP1 TMEM50B ULK1 VEGFB
Column: media-6.csv--Unnamed_1177

Genes (8): ATG12 CUL7 ENKD1 EZR PLEKHF2 SV2A VMP1 ZNF24
Column: media-6.csv--Unnamed_1178

Genes (9): ARHGEF17 FBXO30 ISCA1 LRFN4 PARP8 RBM19 SESTD1 VIPR2 ZKSCAN1
Column: media-6.csv--Unnamed_1179

Genes (9): ARL6 CAD CAMK2D DNAJC6 NLRX1 SGSM2 SYNGR3 VRK1 ZSCAN21
Column: media-6.csv--Unnamed_1180

Genes (9): AUNIP CA1 RABGAP1L RCCD1 SLC14A2 TRIM14 USP44 VEPH1 VTN
Column: media-6.csv--Unnamed_1181

Genes (9): DOCK8 FASTKD1 JAKMIP2 MYRF MZF1 SCNM1 SLC41A2 SYNGR2 TMCC2
Column: media-6.csv--Unnamed_1182

Genes (9): ARHGAP44 CA2 DDA1 MELK PCBD2 PPP1R14C RNF185 VTCN1 VWF
Column: media-6.csv--Unnamed_1183

Genes (9): ARNT2 CA4 ELL GID4 PKDCC PRAM1 RTL10 WAS ZEB2
Column: media-6.csv--Unnamed_1184

Genes (9): C7orf25 CTDP1 FAM20B QRFPR TESPA1 TRIM7 ZAN ZDHHC14 ZNF69
Column: media-6.csv--Unnamed_1185

Genes (9): BCAR3 COL23A1 EIF4H NCAPD2 NUAK2 SMIM2 STEAP4 ZBTB24 ZNF70
Column: media-6.csv--Unnamed_1186

Genes (9): ACAD11 AHNAK CLIP2 DEPDC7 ELMO1 GALNT12 RNF10 RNF170 ZNF74
Column: media-6.csv--Unnamed_1187

Genes (9): ADAMTS12 CORO2A GAB2 IQSEC1 NEXN PDCL3 USP42 ZNF76 ZYG11B
Column: media-6.csv--Unnamed_1188

Genes (9): ADAMTS10 ATPAF2 ERI3 RUSC2 TOP6BL WFS1 ZBTB40 ZNF79 ZNRF3
Column: media-6.csv--Unnamed_1189

Genes (9): CA6 EBAG9 EVA1A FARP2 LRRK1 NABP2 NSD2 SLCO5A1 ZBTB5
Column: media-6.csv--Unnamed_1190

Genes (9): CA9 CAMK2G DAGLA KAT8 KIAA0319 LPGAT1 NLRP12 NOL9 ZFYVE21
Column: media-6.csv--Unnamed_1191

Genes (9): COLGALT1 DDX54 MFN2 MYADM PPP1R1B PPP1R26 RELL1 VANGL1 WNT2
Column: media-6.csv--Unnamed_1192

Genes (9): ARID5B CDC25A CENPL KCTD15 LRIG2 NPEPL1 SBF2 WNT3 ZNF133
Column: media-6.csv--Unnamed_1193

Genes (9): ANXA9 HELZ MED24 RNF146 SECISBP2 SMDT1 TBL1XR1 WNT5A ZNF135
Column: media-6.csv--Unnamed_1194

Genes (9): AAGAB BLTP1 MAGI2 PRRG4 PUM3 SCAF11 ST6GALNAC5 WNT7A ZNF136
Column: media-6.csv--Unnamed_1195

Genes (8): ASCC2 ASPSCR1 DCLRE1A MYOM2 TOMM70 VPS37B WNT10B ZNF142
Column: media-6.csv--Unnamed_1196

Genes (9): CDC25B IL33R METTL16 NLRC5 SETDB1 SFXN3 WNT11 ZNF143 ZNF768
Column: media-6.csv--Unnamed_1197

Genes (9): ANTXR1 FTO LRBA OXSR1 PCGF2 WDR59 WNT2B YTHDC1 ZNF611
Column: media-6.csv--Unnamed_1198

Genes (9): AREL1 ELOVL6 MED25 MIDEAS NSUN7 STX7 WDR1 WNT9A ZBTB16
Column: media-6.csv--Unnamed_1199

Genes (9): AMMECR1 GET1 LOXL4 MAP3K13 MLPH NARS2 SEC24D SHARPIN ZNF146
Column: media-6.csv--Unnamed_1200

Genes (9): CABLES1 ELMOD3 FCHSD2 HS3ST4 TBC1D17 WDR77 WRN ZNF148 ZNF239
Column: media-6.csv--Unnamed_1201

Genes (9): CA12 CHD6 ECHDC3 HS3ST3B1 HYI MYLK3 SLC25A23 TLK1 WT1
Column: media-6.csv--Unnamed_1202

Genes (9): ARHGEF2 FAHD1 FAR1 HS3ST3A1 LMAN1L TRAPPC6A XBP1 ZC3H11A ZNF154
Column: media-6.csv--Unnamed_1203

Genes (9): BFSP2 CARD14 MAFK MVP QTRT1 RASSF9 TOX4 VEZF1 XPNPEP1
Column: media-6.csv--Unnamed_1204

Genes (9): CABLES2 CDC5L CSTPP1 EXOC3L4 SETD3 SLC23A1 SLC25A22 TRIM26 XPNPEP2
Column: media-6.csv--Unnamed_1205

Genes (9): C1orf116 GDF5 RNF112 THRAP3 USP48 WDR20 XPO1 ZBTB39 ZNF750
Column: media-6.csv--Unnamed_1206

Genes (9): MED12 MEX3B NCOA3 RFT1 TAF1D TBC1D4 XRCC2 ZNF185 ZNF668
Column: media-6.csv--Unnamed_1207

Genes (9): CACNA1C CHAF1B FZD3 MAPKAP1 NR1I3 OSBPL2 TTC5 XRCC3 ZNF541
Column: media-6.csv--Unnamed_1208

Genes (9): CANX DHX58 DRC9 FDXACB1 FMNL1 GEMIN7 NR1H4 RHOBTB1 ZMYM2
Column: media-6.csv--Unnamed_1209

Genes (9): CD247 CLTCL1 ELMO3 NDUFAF5 NUP153 XRCC5 ZBED4 ZMYND15 ZNF205
Column: media-6.csv--Unnamed_1210

Genes (9): CACNA1D CAPG COG7 DERL1 DRC7 KATNBL1 NR1D2 TELO2 YY1
Column: media-6.csv--Unnamed_1211

Genes (9): CCDC28B ESS2 KCNAB3 LDLRAD4 LRRC8C MCTP1 RBX1 TECPR2 ZNF215
Column: media-6.csv--Unnamed_1212

Genes (9): CDC42 GRTP1 MBOAT7 MYOZ3 SV2B SYN3 TRAF7 YWHAE ZNF236
Column: media-6.csv--Unnamed_1213

Genes (9): CDC6 DOP1B FKRP MAF1 MICALL2 PUDP SLC25A51 SLC30A1 YWHAG
Column: media-6.csv--Unnamed_1214

Genes (9): CAPN1 KLHL36 LRRFIP1 MMP28 REC8 RHBDD1 SV2A YWHAZ ZP3
Column: media-6.csv--Unnamed_1215

Genes (9): ATP13A4 CLMN DMTF1 INTS4 MAP3K12 SRGAP3 USP9X ZAP70 ZSCAN5A
Column: media-6.csv--Unnamed_1216

Genes (9): AURKB BBOX1 CAPN2 CDH1 GDPD3 GSDMD MRC2 PRDM2 SF1
Column: media-6.csv--Unnamed_1217

Genes (8): CAPN3 DDR1 GNPTAB SGSM2 SPRING1 XPR1 ZCCHC9 ZFP36
Column: media-6.csv--Unnamed_1218

Genes (8): ALG9 LARGE1 MRI1 NOL12 PTP4A1 PTTG1IP RABGAP1L UBL4A
Column: media-6.csv--Unnamed_1219

Genes (8): CFAP410 HPS6 LRP8 MTSS2 PRRC2A PSD2 TKTL1 TMCC2
Column: media-6.csv--Unnamed_1220

Genes (8): ARHGAP44 CAPS LTBP4 TMEM88 TVP23A VASH2 ZNF3 ZNF576
Column: media-6.csv--Unnamed_1221

Genes (8): ARID1A ARNT2 BSND GSTCD SLF1 THTPA VAPB ZNF182
Column: media-6.csv--Unnamed_1222

Genes (8): CACNA2D1 DYSF EFHD2 FAM20B SGIP1 TMEM50B TTC21B VAPA
Column: media-6.csv--Unnamed_1223

Genes (8): CAMKK1 COLQ CSDE1 NCAPD2 SLTM TTPAL UBTD2 ZNF24
Column: media-6.csv--Unnamed_1224

Genes (8): BRCC3 CACNB1 CD5L FLYWCH1 MMRN2 MPPED1 RNF10 TRRAP
Column: media-6.csv--Unnamed_1225

Genes (8): ACOX2 CACNB2 EHMT1 FSD1 IQSEC1 MYO18A TCHP ZKSCAN1
Column: media-6.csv--Unnamed_1226

Genes (8): ABHD16A CAST MAGI1 MOB3B PSMG3 PXDN ZBTB40 ZSCAN21
Column: media-6.csv--Unnamed_1227

Genes (8): ACOX3 CA1 CACNB3 HAGHL RCSD1 SLC39A7 ST7 ZBTB5
Column: media-6.csv--Unnamed_1228

Genes (8): ALMS1 AXIN1 CAMKMT DLGAP2 MFN2 MMEL1 MZF1 QNG1
Column: media-6.csv--Unnamed_1229

Genes (8): AXIN2 CA2 CAPN13 CHCHD5 CLMP DCAF10 JOSD1 MOGS
Column: media-6.csv--Unnamed_1230

Genes (8): BRAP CA4 CDC25A GLYATL1 METTL8 NELFE RNF103 ZNF282
Column: media-6.csv--Unnamed_1231

Genes (8): CACNB4 CARD19 CDC45 HELZ KDM8 RAB11B ZNF69 ZXDC
Column: media-6.csv--Unnamed_1232

Genes (8): CAPZB FCRL2 MALL PEAK1 POLDIP3 PUM3 TMEM129 ZNF70
Column: media-6.csv--Unnamed_1233

Genes (8): BCL2L14 CDC25B DLG5 DNAJC30 FZD6 IFRD2 PIP4K2C ZNF74
Column: media-6.csv--Unnamed_1234

Genes (8): FZD9 MAPKAPK3 MEX3A NOX5 OXSR1 STK24 TMC5 ZNF76
Column: media-6.csv--Unnamed_1235

Genes (8): BTBD10 CYBC1 GFI1B NHEJ1 SEMA3B STRADA WDR1 ZNF79
Column: media-6.csv--Unnamed_1236

Genes (8): AKAP19 AMMECR1 CA6 CARS1 LRRC2 PXYLP1 SLMAP ZDHHC11
Column: media-6.csv--Unnamed_1237

Genes (8): CA9 CSPP1 FYCO1 MANF MRRF MVP RNF135 TCF7L1
Column: media-6.csv--Unnamed_1238

Genes (8): ADPGK CHMP4C NHERF4 RELL1 SLC23A1 TMEM79 USP7 WDR25
Column: media-6.csv--Unnamed_1239

Genes (8): CDCA3 DHRS3 EIF1AD PAGR1 RAB7A TLCD3A TNFSF15 ZNF133
Column: media-6.csv--Unnamed_1240

Genes (8): EPHX3 KATNAL2 KCNAB1 RIPOR1 SPECC1 THRAP3 ZDHHC16 ZNF135
Column: media-6.csv--Unnamed_1241

Genes (8): ARHGAP24 DRC8 DUSP26 MED12 NKAIN1 NUMBL TM4SF20 ZNF136
Column: media-6.csv--Unnamed_1242

Genes (8): AIMP1 ATP13A3 CRELD1 EPPK1 ING5 NEK11 NR1I3 ZNF142
Column: media-6.csv--Unnamed_1243

Genes (8): ABHD8 BICDL1 CASP2 JHY NR1H4 OTUB2 WDR83 ZNF143
Column: media-6.csv--Unnamed_1244

Genes (8): CDC73 H3C6 HROB NUP153 PCGF2 RPAP2 TSPOAP1 UTP23
Column: media-6.csv--Unnamed_1245

Genes (8): CBLL1 CORO7 CYREN FANK1 GINS4 NR1D2 ODAD4 ZBTB16
Column: media-6.csv--Unnamed_1246

Genes (8): AIF1L CARS2 G6PC3 LLPH LRFN4 NUDT18 RBX1 ZNF146
Column: media-6.csv--Unnamed_1247

Genes (8): CAD CASP10 CDC42 MFHAS1 RABEP2 RILP RNF128 ZNF148
Column: media-6.csv--Unnamed_1248

Genes (8): ASB16 AUNIP CA12 COG3 FGFBP1 MRPL24 THSD4 UQCC2
Column: media-6.csv--Unnamed_1249

Genes (8): ARMH3 CHCHD6 MOB1B REC8 SCNM1 UBA5 UCK1 ZNF154
Column: media-6.csv--Unnamed_1250

Genes (8): CALCA DBNDD1 DCAKD NUDT22 PDLIM7 PPP4R1 TMUB1 VEZF1
Column: media-6.csv--Unnamed_1251

Genes (7): ADIPOR2 DDA1 HDAC11 PYM1 RASSF5 TIMM50 TRIM26
Column: media-6.csv--Unnamed_1252

Genes (7): BCL2L12 CERS4 MAPKAPK2 NUDT16L1 PLBD1 RNF112 SMIM2
Column: media-6.csv--Unnamed_1253

Genes (7): AHNAK CYTH3 LPCAT1 NR0B2 PGBD5 RTP3 ZNF185
Column: media-6.csv--Unnamed_1254

Genes (7): CACNA1C CCM2 CHLSN MGME1 PDCL3 RIN3 SIRAL1
Column: media-6.csv--Unnamed_1255

Genes (7): CYTH1 NABP2 RIC3 VPS25 ZMIZ2 ZMYM2 ZNF672
Column: media-6.csv--Unnamed_1256

Genes (7): ATP8B4 DTD1 H4C3 TMEM107 VCPKMT ZFYVE21 ZNF205
Column: media-6.csv--Unnamed_1257

Genes (7): CACNA1D DDX54 ITGB1BP1 MON1A NAA16 RPP21 SELENOO
Column: media-6.csv--Unnamed_1258

Genes (7): ARRDC1 CCDC3 CCNJL CMSS1 PRR5L SECISBP2 ZNF215
Column: media-6.csv--Unnamed_1259

Genes (7): ACBD6 CYBRD1 DNER DYNLRB2 HMBOX1 PRRG4 ZNF236
Column: media-6.csv--Unnamed_1260

Genes (7): ASPSCR1 DRC1 DYNLRB1 NAA60 SARNP SLC30A1 SNRNP25
Column: media-6.csv--Unnamed_1261

Genes (7): COPB2 GALNT14 TLN2 TMC7 TMEM223 ZBED3 ZP3
Column: media-6.csv--Unnamed_1262

Genes (7): BTNL8 CD99L2 MAP3K12 METTL16 NDNF WDR46 ZNF414
Column: media-6.csv--Unnamed_1263

Genes (7): ADM2 FAM184A FTO MCRIP2 PRDM2 RPS6KL1 ZBTB22
Column: media-6.csv--Unnamed_1264

Genes (7): ARMC7 CD9 DDR1 ELOVL6 PCGF5 SPEF2 TRAPPC9
Column: media-6.csv--Unnamed_1265

Genes (7): AKT1S1 ARSJ MAP6D1 MLPH PTP4A1 SLC4A9 ZNF276
Column: media-6.csv--Unnamed_1266

Genes (7): JAM3 LRP8 REEP6 SRD5A3 TMEM101 UBXN8 WDR77
Column: media-6.csv--Unnamed_1267

Genes (7): CLXN FERMT3 RECK SLC25A23 TNIP3 TVP23A UBE2Q2
Column: media-6.csv--Unnamed_1268

Genes (7): BSND CCDC102A COG8 CRISPLD2 KIAA0319L MCPH1 TRAPPC6A
Column: media-6.csv--Unnamed_1269

Genes (7): CACNA2D1 CARD14 S1PR2 SOAT2 SYNPO2L USB1 YPEL3
Column: media-6.csv--Unnamed_1270

Genes (7): ADAMTSL1 C1orf116 CAVIN2 COQ8B CSDE1 HYAL3 RHBDF2
Column: media-6.csv--Unnamed_1271

Genes (7): CACNB1 CCNP INHBE RASAL1 RPAP3 SRSF11 TAF1D
Column: media-6.csv--Unnamed_1272

Genes (6): ARHGAP10 CACNB2 HOOK3 PEX11G RIOK1 SLC35E1
Column: media-6.csv--Unnamed_1273

Genes (7): ACVR2B KAT6A MAPKAP1 NEIL1 NSMAF PXDN SLC25A18
Column: media-6.csv--Unnamed_1274

Genes (7): ATG10 B3GNT7 CACNB3 CASQ1 DHX58 HSPBAP1 L2HGDH
Column: media-6.csv--Unnamed_1275

Genes (7): ALMS1 COQ10A DHDDS ICE2 ITCH NCK2 NDUFAF5
Column: media-6.csv--Unnamed_1276

Genes (7): CYSTM1 DERL1 GRWD1 MOGS PLEKHF2 PLPPR3 SOCS6
Column: media-6.csv--Unnamed_1277

Genes (7): ASIC3 CCDC28B PARP8 PROK1 RNF103 SYNDIG1 ZNF484
Column: media-6.csv--Unnamed_1278

Genes (7): C3orf52 CACNB4 CARD11 LONP2 MBOAT7 NOL10 OLFM2
Column: media-6.csv--Unnamed_1279

Genes (7): DYRK3 ERMP1 FKRP MALL NLRX1 NREP TAS1R3
Column: media-6.csv--Unnamed_1280

Genes (7): DENND1C IFRD2 MMP28 RAB11FIP4 RBM4B TRIP12 VEPH1
Column: media-6.csv--Unnamed_1281

Genes (7): CEP76 DOT1L FASTKD1 MAD1L1 MAPKAPK3 TRIP11 ZSCAN5A
Column: media-6.csv--Unnamed_1282

Genes (7): ESYT3 GDPD3 JADE1 LZTS2 OGFOD2 PGAP3 SEMA3B
Column: media-6.csv--Unnamed_1283

Genes (7): ABLIM2 DENND2D GNPTAB SLMAP TAF3 TRIP10 VTCN1
Column: media-6.csv--Unnamed_1284

Genes (7): L3MBTL3 MANF NOL12 ODAD1 RTL10 SCD5 TMEM120A
Column: media-6.csv--Unnamed_1285

Genes (7): ATAT1 NEURL4 PRRC2A RAB34 TRIP4 USP7 ZDHHC14
Column: media-6.csv--Unnamed_1286

Genes (7): GPR61 GTF3C4 RAB7A SLX4 STEAP4 WLS ZNF576
Column: media-6.csv--Unnamed_1287

Genes (7): B4GALT6 GALNT12 GRHL2 KCNAB1 MEGF11 TBC1D10A THTPA
Column: media-6.csv--Unnamed_1288

Genes (7): BCO2 CD163 DSN1 DUSP26 EFHD2 MEGF10 ZMAT4
Column: media-6.csv--Unnamed_1289

Genes (7): CRELD1 FBN3 HAUS8 IFT56 SLC25A2 TTPAL ZYG11B
Column: media-6.csv--Unnamed_1290

Genes (7): B4GALT5 BRCC3 DOC2B FGFBP2 OGFOD3 OTUB2 STN1
Column: media-6.csv--Unnamed_1291

Genes (7): CNOT8 DOC2A ELOVL7 FSD1 HROB LRRK1 SNX25
Column: media-6.csv--Unnamed_1292

Genes (7): ABHD16A CALD1 CYREN FAM120B KCTD10 NOL9 TAOK2
Column: media-6.csv--Unnamed_1293

Genes (7): COLGALT1 KRTAP3-1 LRFN4 NDST3 PCNX2 SLC39A7 SPIRE2
Column: media-6.csv--Unnamed_1294

Genes (7): CAD ESRP2 JPH4 MMEL1 NHERF2 NPEPL1 STARD3NL
Column: media-6.csv--Unnamed_1295

Genes (7): AUNIP CUL4A DCAF10 DOCK5 STK40 TBL1XR1 TXNL1
Column: media-6.csv--Unnamed_1296

Genes (7): AAGAB NELFE PLPP5 PSME3IP1 SCNM1 SLIT2 SPRTN
Column: media-6.csv--Unnamed_1297

Genes (7): DBNDD1 FBXO44 HDAC10 MCM8 PHC3 VPS37B ZXDC
Column: media-6.csv--Unnamed_1298

Genes (7): ANKRD55 CPNE6 CUL3 DDA1 FCRL2 RASSF4 WWC2
Column: media-6.csv--Unnamed_1299

Genes (7): BCL2L14 DGLUCY GID4 LRMDA TADA2B ZC3H8 ZNF768
Column: media-6.csv--Unnamed_1300

Genes (7): HOPX NOX5 NRSN2 SMIM2 TBCK TM2D1 WDR59
Column: media-6.csv--Unnamed_1301

Genes (7): AHNAK CDIN1 IMMP2L LRFN3 NSUN7 SLC8B1 TJAP1
Column: media-6.csv--Unnamed_1302

Genes (7): CUL2 CYBC1 FBXL18 KL NARS2 PDCL3 PIP5K1B
Column: media-6.csv--Unnamed_1303

Genes (7): ACSS1 ARHGAP18 LRRC2 NABP2 SEMA6D SLC4A11 TBC1D17
Column: media-6.csv--Unnamed_1304

Genes (7): CADPS2 CSRNP3 CUL1 ECHDC3 FYCO1 PIP4K2B ZFYVE21
Column: media-6.csv--Unnamed_1305

Genes (7): DDX54 LMAN1L PAGR1 PGBD1 PLA2G6 RAB9A TRPM3
Column: media-6.csv--Unnamed_1306

Genes (7): DCAF17 MAFK MAK16 NHERF1 RIPOR1 SECISBP2 SPNS1
Column: media-6.csv--Unnamed_1307

Genes (7): ATRN CCDC8 KIF3B NKAIN1 PRRG4 SLC25A22 TUBA4B
Column: media-6.csv--Unnamed_1308

Genes (7): ASPSCR1 ATP13A3 CALM1 MAP1LC3A NCALD ZFYVE9 ZNF750
Column: media-6.csv--Unnamed_1309

Genes (7): ABHD8 ARB2A BAIAP2L2 DHRS12 FOXN1 PPT2 TMEM223
Column: media-6.csv--Unnamed_1310

Genes (7): CDC73 METTL16 PLA2G10 SLC12A8 TM9SF2 VCPIP1 ZNF668
Column: media-6.csv--Unnamed_1311

Genes (7): BBOF1 BRIP1 CORO7 COX5A FTO FZD3 GNPTG
Column: media-6.csv--Unnamed_1312

Genes (7): CARS2 ELOVL6 GEMIN7 NRXN1 TMPRSS13 TRIM46 TTF2
Column: media-6.csv--Unnamed_1313

Genes (7): ELMO3 GRHPR LRRC8E MLPH OBSCN RNF128 TPST2
Column: media-6.csv--Unnamed_1314

Genes (7): CASR EMILIN2 FRAS1 KATNBL1 MRPL24 OTOF WDR77
Column: media-6.csv--Unnamed_1315

Genes (7): ARMH3 COG1 MCTP1 SLC25A23 SPARCL1 THOC7 TPST1
Column: media-6.csv--Unnamed_1316

Genes (7): CALCA GRTP1 PARD6B SPOP TGFBRAP1 TRAPPC6A UXS1
Column: media-6.csv--Unnamed_1317

Genes (7): CARD14 HS6ST1 KATNAL1 MICALL2 SLC66A2 TCTN1 ZGPAT
Column: media-6.csv--Unnamed_1318

Genes (7): ADGRV1 ADIPOR2 ASRGL1 C1orf116 GCNA KLF11 SUGCT
Column: media-6.csv--Unnamed_1319

Genes (7): CERS4 DTNBP1 EDC3 FOXP2 KIRREL3 KLHL36 TAF1D
Column: media-6.csv--Unnamed_1320

Genes (6): CLMN FHIP1B NAA15 PGBD5 STOML1 ZNF469
Column: media-6.csv--Unnamed_1321

Genes (7): DBF4B GSDMD MAPKAP1 NTNG2 RECQL5 SIRAL1 SLC10A7
Column: media-6.csv--Unnamed_1322

Genes (7): ARMC2 DHX58 PIGS RIC3 SPRING1 SPSB1 TNRC18
Column: media-6.csv--Unnamed_1323

Genes (7): AFAP1L2 ALG9 MYCBPAP NDUFAF5 SELENOF TEDC2 VCPKMT
Column: media-6.csv--Unnamed_1324

Genes (7): ANKRD27 ARMC5 DERL1 IL38 MYO19 NAA16 SYAP1
Column: media-6.csv--Unnamed_1325

Genes (7): BRD3 CCDC28B HHIPL2 PLA2G12B TANGO6 ULK1 ZRANB2
Column: media-6.csv--Unnamed_1326

Genes (7): CCNJL DGAT2 FBXO30 HPS6 MBOAT7 SFXN1 TMEM134
Column: media-6.csv--Unnamed_1327

Genes (7): ARL6 FKRP GLYR1 HMBOX1 HSPB9 MUS81 VASH2
Column: media-6.csv--Unnamed_1328

Genes (7): GSTCD HKDC1 MMP28 RNASE7 RNASEH2B SFXN5 USP44
Column: media-6.csv--Unnamed_1329

Genes (7): FBXO11 GLIS2 SLC41A2 SLTM SNRNP25 SNRNP40 ZSCAN5A
Column: media-6.csv--Unnamed_1330

Genes (7): CHD9 GALNT14 GDPD3 MMRN2 ORMDL1 PCBD2 USP32
Column: media-6.csv--Unnamed_1331

Genes (7): EHMT1 FHOD3 GNPTAB MED21 NDNF PRAM1 TRIM55
Column: media-6.csv--Unnamed_1332

Genes (6): MOB3B NOL12 OPA3 QRFPR SH3TC2 SYTL3
Column: media-6.csv--Unnamed_1333

Genes (7): ARHGAP12 BCAR3 CAMKMT FAM184A KDM2B PRRC2A SPG11
Column: media-6.csv--Unnamed_1334

Genes (7): ACAD11 EFCC1 NUP214 SLC9A7 TJP2 TMEM53 ZNF576
Column: media-6.csv--Unnamed_1335

Genes (6): ARMC9 CEP78 CLMP FADS2 FKBP6 THTPA
Column: media-6.csv--Unnamed_1336

Genes (7): ABCC12 ACCS ALPK1 ARSJ EFHD2 METTL8 USP42
Column: media-6.csv--Unnamed_1337

Genes (7): CD86 HINT2 KDM8 NAA50 SRD5A3 TTPAL ZNRF3
Column: media-6.csv--Unnamed_1338

Genes (7): ACSF2 BRCC3 CYP7B1 EVA1A MCEE MCPH1 PEAK1
Column: media-6.csv--Unnamed_1339

Genes (7): FSD1 LOXL3 NTN1 PIP4K2C SYDE2 TARS2 USB1
Column: media-6.csv--Unnamed_1340

Genes (7): ABHD1 ABHD16A KAT8 NUBPL RHBDF2 TMC5 TP53INP1
Column: media-6.csv--Unnamed_1341

Genes (7): CDYL CREB3L3 NHEJ1 ORAI2 PPP1R1B RPAP3 SLC39A7
Column: media-6.csv--Unnamed_1342

Genes (7): ABCG2 ARHGAP10 ARID5B CAT MMEL1 RUFY1 ZDHHC11
Column: media-6.csv--Unnamed_1343

Genes (7): ANXA9 DCAF10 ELL3 NEIL1 SLC68A1 SORBS2 TNFRSF8
Column: media-6.csv--Unnamed_1344

Genes (7): BLTP1 CEP63 GPT2 HSPBAP1 MED26 NELFE NHERF4
Column: media-6.csv--Unnamed_1345

Genes (7): ASCC2 ICE2 LNX1 MED27 PHAF1 TLCD3A ZXDC
Column: media-6.csv--Unnamed_1346

Genes (7): EPHX3 FCRL2 NLRC5 PLEKHA8 PLEKHF2 QKI STAM
Column: media-6.csv--Unnamed_1347

Genes (7): ANTXR1 BCL2L14 ITM2B ITPKC PARP8 PRRC2B TM4SF20
Column: media-6.csv--Unnamed_1348

Genes (7): AIM2 C3orf52 CNDP1 NEK11 NOX5 SCUBE1 STX7
Column: media-6.csv--Unnamed_1349

Genes (7): LOXL4 LRFN3 MAP4K4 MLLT10 NLRX1 RPAP2 UNC119B
Column: media-6.csv--Unnamed_1350

Genes (7): CBLL1 CDC42BPA CUBN CYBC1 EIF2AK3 SLC49A3 VEPH1
Column: media-6.csv--Unnamed_1351

Genes (6): CRACR2A FASTKD1 HOMER2 LRRC2 MTERF2 NUDT18
Column: media-6.csv--Unnamed_1352

Genes (7): CCDC6 CHD6 FYCO1 HOMER1 KMT5C RABEP2 VTCN1
Column: media-6.csv--Unnamed_1353

Genes (7): ARHGEF6 MINDY4 PAGR1 RTL10 THSD4 TUBA1C WDCP
Column: media-6.csv--Unnamed_1354

Genes (6): AKAP7 FAR1 PYROXD2 RIPOR1 UBA5 ZDHHC14
Column: media-6.csv--Unnamed_1355

Genes (7): BFSP2 DCAKD FLAD1 NKAIN1 OFD1 SH3BP5 STEAP4
Column: media-6.csv--Unnamed_1356

Genes (7): ATP13A3 GALNT12 HDAC11 NCOA4 PCYT1B PLCD4 SETD3
Column: media-6.csv--Unnamed_1357

Genes (7): ABHD8 CHST3 PDGFD PLBD1 RTN4IP1 USP48 ZMAT4
Column: media-6.csv--Unnamed_1358

Genes (7): CD34 CDC73 LMNB2 LPCAT1 MEX3B OGFOD3 TET1
Column: media-6.csv--Unnamed_1359

Genes (7): ADTRP AKAP6 CORO7 CPEB4 RIN3 TOP6BL ZNF541
Column: media-6.csv--Unnamed_1360

Genes (7): ABHD14B ATG5 CARS2 LRRK1 TMEM117 ZKSCAN3 ZNF672
Column: media-6.csv--Unnamed_1361

Genes (7): ATP8B4 DRC9 NOL9 RNF128 ROCK2 SP6 ZNF496
Column: media-6.csv--Unnamed_1362

Genes (7): CCDC68 COLGALT1 GALR3 MAPK8IP1 MRPL24 RPP21 ZMYND15
Column: media-6.csv--Unnamed_1363

Genes (7): ARMH3 DRC7 NPEPL1 PRR5L PUS1 STX8 ZNF503
Column: media-6.csv--Unnamed_1364

Genes (7): ABTB1 CALCA CHST10 CYBRD1 LRCH3 LRRC8C TBL1XR1
Column: media-6.csv--Unnamed_1365

Genes (7): AAGAB KLHL22 NAA60 PGS1 TCTN1 TRAF7 WNT10A
Column: media-6.csv--Unnamed_1366

Genes (7): ADIPOR2 DNAJC5 MAF1 SCARB1 TMC7 TMEM25 VPS37B
Column: media-6.csv--Unnamed_1367

Genes (7): BTNL8 CERS4 KCNIP4 PSMF1 PTPN5 RHBDD1 ZNF768
Column: media-6.csv--Unnamed_1368

Genes (7): ADM2 ATP13A4 CBR4 KIF23 PGBD5 PNPLA3 WDR59
Column: media-6.csv--Unnamed_1369

Genes (7): AGBL4 BBOX1 BPIFB2 MNMIP1 SIRAL1 SPEF2 TBX4
Column: media-6.csv--Unnamed_1370

Genes (7): MAP6D1 NARS2 ORAI1 RIC3 SEL1L2 SLC4A7 ZCCHC9
Column: media-6.csv--Unnamed_1371

Genes (7): DCAF11 SLC4A8 TBC1D17 UBXN8 VCPKMT ZBTB45 ZDHHC18
Column: media-6.csv--Unnamed_1372

Genes (7): ECHDC3 MRI1 NAA16 RPUSD4 SCARB2 SKIC8 TNIP3
Column: media-6.csv--Unnamed_1373

Genes (6): AIFM2 KIAA0319L LMAN1L MAGED1 PSD2 TANGO6
Column: media-6.csv--Unnamed_1374

Genes (7): ADO CCNJL LTBP4 MAFK RPH3AL SHOC2 SYNPO2L
Column: media-6.csv--Unnamed_1375

Genes (7): ADAM12 ADAMTS4 COQ8B HMBOX1 SLC25A22 SLF1 ZSCAN10
Column: media-6.csv--Unnamed_1376

Genes (7): ADAMTS1 CCNP PDCD1LG2 POMGNT2 RNASEH2B SGIP1 ZNF750
Column: media-6.csv--Unnamed_1377

Genes (7): CD276 FXR2 GARNL3 LINGO1 SLC35E1 SNRNP25 ZNF668
Column: media-6.csv--Unnamed_1378

Genes (7): CAMKK1 FZD3 GALNT14 KAT6A MIGA2 RASSF7 SPTLC2
Column: media-6.csv--Unnamed_1379

Genes (7): FYRD1 GDF15 GEMIN7 L2HGDH NDNF PDHX TCHP
Column: media-6.csv--Unnamed_1380

Genes (7): C1orf115 CUL5 DHDDS PSMG3 SH3TC2 TBPL1 TMTC4
Column: media-6.csv--Unnamed_1381

Genes (7): CD38 CEP89 ELMO3 FAM184A PLPPR3 QNG1 UBXN6
Column: media-6.csv--Unnamed_1382

Genes (7): KATNBL1 NPEPPS PLEKHS1 TMEM53 TSGA10 ZNF282 ZNF341
Column: media-6.csv--Unnamed_1383

Genes (6): AKNA AOPEP CARD19 MCTP1 SCAMP1 SYNDIG1
Column: media-6.csv--Unnamed_1384

Genes (7): ARSJ MAP4K3 MICALL2 NOL10 PBX4 POLDIP3 TECR
Column: media-6.csv--Unnamed_1385

Genes (7): ACAD10 ERMP1 SLC25A33 SLC35B4 SRD5A3 SUGCT TMEM59
Column: media-6.csv--Unnamed_1386

Genes (7): ATOH8 BAG3 CLMN DNAJC30 MCPH1 PAQR6 SRCIN1
Column: media-6.csv--Unnamed_1387

Genes (7): DENND1C GSDMD PTGES STK24 TTYH3 USB1 UTP4
Column: media-6.csv--Unnamed_1388

Genes (7): BTBD10 CEP76 EI24 LRP11 RHBDF2 SLC44A4 SPRING1
Column: media-6.csv--Unnamed_1389

Genes (7): ALG9 ENTPD2 JADE1 RNF135 RPAP3 VCF1 VWA7
Column: media-6.csv--Unnamed_1390

Genes (7): ARHGAP10 ARMC5 DENND2D FIBCD1 THUMPD2 TMEM79 TP53I3
Column: media-6.csv--Unnamed_1391

Genes (7): ATP5MF EIF1AD HHIPL2 MFAP5 NEIL1 RAB2B SCD5
Column: media-6.csv--Unnamed_1392

Genes (7): ATAT1 HPS6 HSPBAP1 ITIH5 MRPL33 RITA1 TMEM175
Column: media-6.csv--Unnamed_1393

Genes (7): B9D2 ICE2 MACROH2A1 VASH2 WLS ZDHHC16 ZFYVE19
Column: media-6.csv--Unnamed_1394

Genes (7): CYB5B GRHL2 GSTCD H6PD ING5 PLEKHF2 ZNRF1
Column: media-6.csv--Unnamed_1395

Genes (7): BCAR1 DSN1 HSH2D PARP8 TTC21B USP5 WDR83
Column: media-6.csv--Unnamed_1396

Genes (7): C3orf52 COL18A1 GTPBP1 IFT56 SLTM TIGD5 UTP23
Column: media-6.csv--Unnamed_1397

Genes (7): CEP41 GINS4 MLF2 MMRN2 NLRX1 PPFIBP2 STN1
Column: media-6.csv--Unnamed_1398

Genes (7): CMIP EHMT1 ELOVL7 GTF2IRD1 LLPH TNS4 VEPH1
Column: media-6.csv--Unnamed_1399

Genes (7): CALD1 CALM3 CASP10 CGNL1 ENTPD5 FASTKD1 ST7
Column: media-6.csv--Unnamed_1400

Genes (7): CAMKMT NR1D1 PCNX2 RELT SSPN UQCC2 VTCN1
Column: media-6.csv--Unnamed_1401

Genes (7): CHCHD6 EEPD1 EFCC1 ESRP2 RTL10 SPAG6 SYTL1
Column: media-6.csv--Unnamed_1402

Genes (7): BABAM2 CLMP DOCK5 DUSP16 PYM1 UBASH3B ZDHHC14
Column: media-6.csv--Unnamed_1403

Genes (7): APOL5 CDC42BPB METTL8 NUDT16L1 PPFIBP1 PSME3IP1 STEAP4
Column: media-6.csv--Unnamed_1404

Genes (7): APOL3 FBXL20 GALNT12 KDM8 NR0B2 PHC3 SOX13
Column: media-6.csv--Unnamed_1405

Genes (7): AJUBA PEAK1 PREPL TAS1R1 VPS25 WWC2 ZMAT4
Column: media-6.csv--Unnamed_1406

Genes (7): CREB5 DGLUCY KMT2D PIP4K2C TMEM107 TOX2 ZYG11B
Column: media-6.csv--Unnamed_1407

Genes (7): C1orf94 MAD2L1BP MON1A OGFOD3 SH3BP5L TMC5 UBTD1
Column: media-6.csv--Unnamed_1408

Genes (7): ACBD6 DISP1 KDM7A NHEJ1 PRDX6 TMEM62 TOP6BL
Column: media-6.csv--Unnamed_1409

Genes (7): FRMD5 LNPK LRRK1 NRSN2 SARNP WTAP ZDHHC11
Column: media-6.csv--Unnamed_1410

Genes (7): AKAP12 NOL9 PRRT1 RANBP3 SLC68A1 SLC8B1 ZBED3
Column: media-6.csv--Unnamed_1411

Genes (7): CD44 COLGALT1 CSPP1 FXR1 SACK1A SEMA6D ZNF414
Column: media-6.csv--Unnamed_1412

Genes (7): ARHGAP19 CSRNP3 ILKAP NHERF4 NPEPL1 PCGF5 RAB36
Column: media-6.csv--Unnamed_1413

Genes (7): CD47 COA8 NPL RBM17 TBL1XR1 TLCD3A TRPM3
Column: media-6.csv--Unnamed_1414

Genes (7): AAGAB AKT1S1 CDK2AP1 DCAF17 EPHX3 NCOR1 PIGY
Column: media-6.csv--Unnamed_1415

Genes (7): ACTN4 NCOR2 PPFIA1 TM4SF20 TMEM101 TUBA4B VPS37B
Column: media-6.csv--Unnamed_1416

Genes (7): CALM1 CALML3 MTRF1 NEK11 PHYKPL RECK ZNF768
Column: media-6.csv--Unnamed_1417

Genes (7): BAIAP2L2 COG8 JHY SLC43A1 TRAF4 TUBB1 WDR59
Column: media-6.csv--Unnamed_1418

Genes (7): ABCG1 MNMIP1 RPAP2 SLC35D4 SOAT2 VCPIP1 WNT5B
Column: media-6.csv--Unnamed_1419

Genes (7): CAVIN2 CBLL1 CCDC33 CELSR1 NARS2 PKP4 ZBP1
Column: media-6.csv--Unnamed_1420

Genes (7): COLEC12 LMTK1 NUDT18 RASAL1 REPS1 TBC1D17 TRIM46
Column: media-6.csv--Unnamed_1421

Genes (7): CLPTM1L ECHDC3 HOOK3 LRRC8E RABEP2 RGS6 SMIM3
Column: media-6.csv--Unnamed_1422

Paper: PMC9901011 (part 6 of 9)
